Paper: PMC7786263
Gene lists read by software from the paper's tables and supplementary files (Rummagene). Names were converted to human gene symbols, whatever the organism studied; row order is not kept.

Column: revised_supplementary_table_gu_et_al_ioaa178.doc-0-Gene
Caption: Korea according to manufacturers’ protocols. Primer sequences used in this study are shown in **Supplementary Table 1**  Click here for additional data file
Genes (7): MMP2, MMP9, ADM, HLA-G, VEGFA, RAC1, ADM2
